Gene lists read by software from the paper's tables and supplementary files (Rummagene). Names were converted to human gene symbols, whatever the organism studied; row order is not kept.

Genes (15): GH2 IL9 PRL IL22 IL15 IL3 IL5 IL10 LEP IL31 IL27 KITLG IL13 THPO IL26
Column: biomolecules-13-01345.nxml--Cytokine
Caption: identity to S100P of 35% [52,53], specific to the six four-helical cytokines shown in **Table 1**  The literature data on the equilibrium dissociation constants for the complexes between Ca2+-loaded S100A6 and four-helical cytokines at 25 °C. The SPR spectroscopy data (the amine coupling of the cytokine on the SPR chip surface) are described using the heterogeneous ligand model (1)Short-chain cytokinesEPOLong-chain cytokinesCLCF1CNTFCT-1IL-11Interferons/IL-10IFN-β

Paper: PMC10526228
